Gene lists read by software from the paper's tables and supplementary files (Rummagene). Names were converted to human gene symbols, whatever the organism studied; row order is not kept.

Genes (6): CSF2RA CD14 FUT4 SIGLEC8 PTPRC CD19
Column: pcbi.1009071.s011.docx-0-Marker_Cytokine
Caption: Staining panel for leukocytes.(DOCX)  Click here for additional data file

Paper: PMC8213167
